Source: Rummagene, which extracts columns of genes from supplementary tables. Genes are given as human symbols even where the study used another organism, and not in the table's order.

Genes (361): MS4A15, IFNA2, SNX4, SLC40A1, QSOX1, MAP1LC3A, NOX1, AKT1S1, METTL14, SLC39A7, PEBP1, STK11, ASAH2, PPARD, GLS2, SNX5, KDM5A, ULK2, CAV1, YY1AP1, CDH1, NEDD4L, GALNT14, NR5A2, EGR1, ACSL1, CYGB, WIPI2, TFR2, MDM2, PIEZO1, MTDH, EPAS1, ENPP2, ACSF2, ISCU, NFS1, PARP16, AR, CYBB, SIRT6, IFNA21, GCLC, MTF1, ATG3, SLC39A14, SESN2, AKR1C1, ZEB1, VCP, ULK1, LAMP2, BMAL1, GABARAPL2, ATF3, KLHDC3, AMN, HSPA5, FLT3, MMD, MICU1, PTPN18, TMSB4Y, RBMS1, ATG13, ABCC1, TRIB2, TGFBR1, LIFR, TLR4, ATG7, RICTOR, LIG3, IL6, CD82, PRDX6, SIRT2, LPCAT3, PML, TBK1, TIMP1, PRKCA, FOXO4, KEAP1, ALOX12B, ATP5MC3, STAT3, GABARAPL1, FTMT, NR4A1, MT1G, GJA1, EMC2, BACH1, YTHDC2, NF2, HDDC3, SCD, KLF2, SLC1A5, TP53, HILPDA, ELAVL1, CDKN1A, NOX3, INTS2, ACO1, ACSL3, ADAMTS13, PGD, MGST1, PEDS1, FNDC5, BRD7, ALOXE3, BRD2, CISD1, CLTRN, MAPKAP1, CHAC1, JUN, TXN, LCE2C, PROM2, DLD, PHF21A, DDR2, CPEB1, CBS, P4HB, IFNA13, MAPK8, VDR, SMAD7, CHP1, IFNA16, RPTOR, MAPK1, SRSF9, TRIM21, CHMP6, PRDX1, MARCHF5, CGAS, ACADSB, PARP8, PARP1, PIK3CA, OTUB1, PARP15, LONP1, PAQR3, IFNA10, CARS1, TFAM, ACVR1B, TF, CDO1, TMBIM4, SENP1, AQP3, HMOX1, NR1D1, GLRX5, KDM4A, MAPK14, TTPA, ALOX5, MTOR, YAP1, NEDD4, CCDC6, CREB3, PRKAA1, PEX10, IFNA8, TOR2A, PPARG, PARP3, WWTR1, SLC11A2, ATF2, TNFAIP3, SREBF2, GDF15, FADS1, FADS2, DAZAP1, KDM3B, AEBP2, RARRES2, CD44, SOCS1, MLLT1, AHCY, PARP12, TGFB1, LGMN, CS, DECR1, MIB1, NRAS, KDM5C, USP11, PARK7, PANX1, VDAC2, GOT1, SLC3A2, TFRC, MDM4, KMT2D, PRR5, BRD4, IL1B, TMSB4X, GPX4, MLST8, ATG5, NCOA3, RELA, MEF2C, PARP6, POM121L12, MAPK9, CREB5, MAPK3, NCOA4, SMPD1, PEX6, CHMP1A, PPARA, PTGS2, IFNA6, PARP14, MAP3K14, PARP4, BAP1, KDM6B, ECH1, ABHD12, HSF1, RNF113A, IREB2, LYRM1, CHMP5, ELOVL5, CTSB, AGPS, AGPAT3, SLC25A28, FTL, SNCA, MYB, POR, HIF1A, CIRBP, LPIN1, PANX2, TSC1, MPC1, BECN1, COPZ1, ATF4, SIRT1, PDK4, TIMM9, RB1, IFNG, DCAF7, CP, ATG4D, SLC16A1, CREB1, PARP9, BEX1, MTCH1, IDO1, IDH2, PARP11, OSBPL9, MAP3K11, PGRMC1, NR1D2, ALOX12, AIFM2, SIAH2, USP7, ARF6, BRPF1, GSTM1, GCH1, ATG16L1, CISD2, ALDH3A2, PEX3, PROK2, IFNA7, TAFAZZIN, FAR1, ACOT1, MUC1, SELENOI, GSK3B, HMGB1, SCP2, HRAS, PIR, BID, USP35, DNAJB6, SUV39H1, GSTZ1, MFN2, IFNA5, EGFR, PDSS2, CAMKK2, PTPN6, CFL1, IDH1, SAT1, IFNA14, IFNA1, PARP10, PARP2, CISD3, PTEN, BRD3, PLIN2, ANO6, PEX2, SREBF1, TP63, FGF21, NFE2L2, CYB5R1, KRAS, WIPI1, ATM, MIB2, DPP4, PEX12, PHKG2, TRIM26, FTH1, IFNA4, GRIA3, ENO3, ZFP36, STING1, GPAT4, IFNA17, FBXW7, FZD7, FXN, PPP1R13L, SIRT3, FH, FURIN, DHODH
Column: pone.0322158.s008.xlsx-交集_铁死亡与上调基因-Unnamed_1

Genes (55): ABCC5, DUOX2, G6PD, TFAP2A, CA9, EGLN2, ADIPOQ, MYCN, ACSL4, DUOX1, TRIM46, SRC, SQSTM1, AKR1C2, NT5DC2, AQP5, NDRG1, SLC7A11, EZH2, HCAR1, NOX5, ALOX15, CDKN2A, PLA2G6, BCAT2, TERT, SLC38A1, ALOX15B, MIOX, CYP4F8, HSPB1, SOX2, RRM2, CDC25A, NQO1, FABP4, AKR1C3, PRKAA2, FANCD2, NUPR1, SMG9, TYRO3, DPEP1, CDCA3, COX4I2, HELLS, NOS2, ADAM23, NOX4, ETV4, AQP8, KIF20A, BRDT, RPL8, LCN2
Column: pone.0322158.s008.xlsx-交集_铁死亡与上调基因-Unnamed_2

Genes (30): TFRC, HRAS, KEAP1, IMPDH1, G6PD, NT5DC2, SLC1A5, NRAS, SLC7A11, MAPK3, CARS1, HILPDA, SLC2A1, AURKA, RPL8, AKR1C3, MYCN, ACSL3, PRIM1, NQO1, PRDX6, FLT3, STMN1, GMPS, ZFP69B, SRXN1, UBC, TIMM9, RRM2, ATIC
Column: pone.0322158.s010.xlsx-Table_S5-Unnamed_5

Genes (743): CDCA5, E2F1, SAE1, CHST11, CHKA, LIF, DUSP9, MT2A, PLPP2, TCF19, LIG1, HRG, GAS2L3, XRCC2, RFC4, TTR, S100A9, NPNT, ZNF28, ACSM2A, MAGED1, H2AZ1, LHFPL2, CIP2A, CLDN4, RGS1, HMGB2, INSIG1, ANLN, RHNO1, NEMP1, RAB3IL1, HAO1, TFF2, UGT2B10, CEP131, AFP, SGPP2, IL4I1, ADH1A, KRT19, LMNB2, SERPINC1, PAQR4, ARHGEF2, FABP4, B3GNT3, RBP4, HROB, HKDC1, ITPR3, DSN1, RFC3, DSG2, UPK3A, PAQR8, CKAP2L, TEAD2, IKBKE, CDK2, CDKN2C, SLC28A1, SLC38A1, CHD3, CTAG2, SCARA3, TMED3, H2AX, ALDH1L1, PCLAF, SPC24, MEP1A, ITGB4, LMNB1, HGFAC, SNAP25, E2F2, HMGA1, MCM10, ZWINT, AZGP1, RAP1GAP, C6, FGFR2, RAD51, BAMBI, DLG3, PRRC2A, TOP2A, SACK1D, NR1I3, TTLL4, MTHFD1L, PCK1, DLGAP5, PCNA, SCRN1, INCENP, NXPH4, TRIM71, SLC13A5, EME1, PIMREG, LYZ, TYMS, SAA2, LRRC1, SLC27A2, ST14, P3H4, CENPL, SEZ6L2, TEDC2, IGFBP1, UBE2C, IGF2BP2, UHRF1, MKI67, MCM2, PTK7, PON1, LAMC1, FGB, GPRIN1, SELENOM, GTPBP2, ATP1B3, HILPDA, SLC6A6, CYP2E1, PAPLN, BCORL1, CCNF, KLF5, SNX7, PTTG1, PRAME, KIF2C, ASPDH, CAPG, GINS1, SRC, ALDOB, ANKRD52, BAIAP2L2, FOXQ1, PSPH, DRAM1, TAT, DYRK2, TTC36, FCGBP, TYRO3, CTSV, MAPRE1, HP, TUBB, PKM, CDCA2, NAP1L1, ZNF83, CHML, SKA1, ETV4, SMARCD1, LRCOL1, PFKFB1, PLA2G2A, FANCI, GLYATL1, TCEAL8, MCM6, CYP2C8, BLVRA, AOX1, PRR11, TTC39A, NEK2, ARHGAP11A, CTNND2, IMPDH1, IGSF3, GREM2, FANCE, ZIC2, BEX2, UGT2B15, SOX9, GADD45G, SLC10A1, CACNG4, PFKP, CHAF1A, ABCB11, ETNPPL, MMP11, ARL4C, CHAF1B, C9, HJURP, NAA40, PYCARD, PFKFB3, VIL1, HPX, CYP4A22, NDC80, NDRG3, NCEH1, RGS2, SEL1L3, FRAS1, PKMYT1, PLP2, SFN, PEG10, SPDL1, PM20D2, CYP2C9, KIF4A, SLC7A11, PAFAH1B3, KNTC1, CDC25C, RMI2, PODXL2, ZNF888, DEPDC1, S100P, EGLN3, MELTF, DCXR, KIF18A, FGA, CDCA3, MMD, PLBD1, NOP56, NCK2, TUBA1C, NCF2, OTC, GCGR, ABCC1, MELK, TFR2, PIGS, CENPA, AGR2, TESC, MID1IP1, SPATS2, BHMT, RUSC1, TTYH3, RIDA, INAVA, STIL, TCEAL9, UAP1L1, BIRC5, CDO1, PPP1R18, MFSD2A, RAD54L, CLIC1, ADH1C, NFE2L3, EPS8L3, TRIM47, CENPW, F12, NSD2, NUP210, USH1C, BAK1, ANG, FAM241B, SLC2A1, CENPM, CCNE1, JPT1, LAMB1, FBP1, SLC41A1, ESPL1, DNMT3A, TRIP13, NUP205, CDC25A, SLC75A1, MAD2L1, SLC2A6, PLAGL2, CDKN3, PRKCD, TACC3, SLC1A4, UPB1, RAD51AP1, MARCKSL1, COL1A2, PCSK1N, ACSL4, SLC22A1, RENBP, IQGAP3, CTSC, TIMELESS, ASPM, KIF20A, MMP12, BICDL1, SNRPB, WNK2, NEURL3, FLVCR1, CFHR4, TROAP, RECQL4, SERPINA11, SPHK1, POLD1, MISP, SLC44A3, APOA5, DPYS, CHEK1, ENAH, STMN1, EXO1, SERPINI1, SOX4, DNMT1, CDCA7L, NRSN2, MMP9, HPR, ACSM2B, CES2, EIF5A2, HSD17B6, CDC45, NCAPG2, VNN2, IGF2, KIFC1, SMC4, PLK4, GPX7, CYP4F2, ARNT2, SLC6A12, BRCA1, TMEM132A, GAL3ST1, FLNC, FEN1, CDCA4, SULT1C2, VCAM1, CD24, SLC25A47, ECT2, CPS1, RGN, E2F3, MT1A, CHTF18, SLC6A8, GCNT3, IER3, ORC1, HID1, PYGO2, PBK, PGLYRP2, PHF19, SERPINH1, ENTREP3, CTH, GLYAT, SAPCD2, CYP4A11, NEIL3, TUFT1, TCF3, CXCL1, LPCAT4, GTSE1, KNG1, UBAP2L, BLMH, LPAR2, CXCL5, LECT2, APOA1, TLCD3A, MT1X, MCM7, CYP2B6, UCK2, NRM, SDS, CYP8B1, CCL20, CYP1A1, HMMR, DEK, TK1, ELOVL7, ASPG, ARHGEF39, SPC25, POU2AF3, CLGN, FDCSP, LAPTM4B, MARCKS, BMF, MTCL2, HPD, ADM2, FBLN1, BICC1, FTCD, GLS, ENO2, CDK16, TSPAN15, CENPH, CDC7, NCAPG, LDHD, KLKB1, ZNF496, ACSM5, GPT2, CENPK, SPINT1, CA9, PRMT2IP, SPATC1L, GPC3, FANCD2, TNFRSF21, PLOD2, ANXA13, KIF18B, ARID3A, SULT2A1, ROBO1, PHLDA2, SEC14L2, HSD17B13, AURKA, RAB34, DAO, IGSF1, FOXJ1, ADH1B, ORC6, DMKN, MTFR2, CTHRC1, PKIB, UGT1A4, SULF1, KIF12, STK26, PPT1, S100A11, VAT1, RCC2, SLC7A1, MACIR, GLIS2, ZBTB12, NCAPH, KIF23, CYP1A2, CALU, SLC46A3, PITX1, COL1A1, ASF1B, QPCT, CKAP2, BUB1B, BCL9, OGDHL, PNMA1, EHMT2, HLA-DQB2, CYBA, H2AC25, OR2I1, AKR1B1, SLC29A4, NQO1, STK39, RTP3, RPL39L, SLCO1B1, CENPU, APOC3, CYRIB, CLSTN1, CLIP2, WDR76, PRIM1, SPINK1, SLC16A3, E2F8, WDR62, AQP9, ITPKA, PYCR1, DEPDC1B, DNASE1L3, SALL2, FGFR3, DCAF16, SHCBP1, CEP55, TKT, PGAP4, TUBA1B, SMARCC1, UROC1, MAL2, SGO1, NCAPD2, BUB1, PLXNA3, ELFN1, CYP2A6, GMNN, MCM5, MAPK13, SPRING1, OLFML2B, PAPSS1, FAM111B, GNAZ, SAA1, EZH2, TMEM106C, PIF1, RACGAP1, CPVL, AURKB, ATP1A1, HGD, G6PD, PFN2, LARGE2, PLK1, TTK, S100A14, DNAJC9, HJV, PLEKHB1, CDT1, PRR15L, GINS2, GPLD1, TUSC3, COL9A2, SLC9D1, TMEM98, NPM3, CENPE, UBE2S, SPAG5, ACTL6A, MPZL1, NT5DC2, LIMK1, IFI27L2, KIF15, CDC25B, ABCB4, PTP4A3, TGFB1, LPCAT1, KCTD17, DKK1, TPM4, CYP3A4, ASAP1, CENPO, PAGE1, FOXM1, G6PC1, ANXA10, MEX3A, SOX12, NUDT1, SLC39A4, POSTN, FBXO5, CCDC34, QSOX1, KIF14, NRCAM, FIGNL1, UBE2T, RDH16, PGC, ADD3, MXD3, ADH4, TPX2, CENPF, THRSP, PLXNA1, ATAD2, CCT5, CYP2A7, TMEM51, VEGFB, BEX3, CCNB1, UGT2B11, NHSL3, RTL8A, CKAP4, TMSB10, NDRG1, AKR7A3, TREM2, CXCL8, ZSWIM5, ELF4, CFHR2, PSRC1, MAT1A, COX7B2, MMP14, KIF11, CFHR3, NUP62, PLG, CCL16, CCNA2, TRNP1, IGSF23, SPINDOC, PLIN3, MCM4, WDHD1, GNMT, C12orf75, FKBP10, CDCA8, TES, CASP2, FETUB, FBLIM1, C4BPA, SLC1A5, CDC20, MYBL2, HAO2, LCAT, DAB2, SMOX, UBE2Q2, KPNA2, CDK1, ZNF239, MASP2, DTYMK, UGT2B7, MSC, RBL1, TOPBP1, SGO2, CMTM7, COL5A2, GSTM1, CDK4, F9, CENPI, GRAMD1A, SERPINE2, CCNB2, TRAIP, TMEM164, USP1, SKA3, C8B, DDR1, C8A, CBX1, POF1B, NAT2, SPP1, CAD, MCM3, CDCA7, NUF2, AGXT, MYRF, SPP2, FHL3, HELLS, CDC6, IGF2BP1, UCHL1, RIBC2, S100A6, WASF1, MMP7, MDK, ITM2C, MOGAT2, TRIM28, EPB41L2, ZNF468, EPCAM, SLC51A, TUBG1, FNDC5, SLC27A5, SUSD4, AFM, HSD11B1, ZNF320, AP1M2, PAQR5, RASSF3, GPT, CKS2, DBN1, RRM2, DTL, LGALS3BP, APOF, TONSL, DDAH2, TMEM65
Column: pone.0322158.s011.xlsx-TCGA_风险亚组差异基因-S4_Table_Functional_analysis_of_differentially_expressed_genes_between_high-_and_low-risk_subgroups

Paper: PMC12136417
